Paper: PMC5406533
Source: Rummagene, which extracts columns of genes from supplementary tables. Genes are given as human symbols even where the study used another organism, and not in the table's order.

Column: CAS-108-763-s005.docx-0-Human_genes
Caption: Additional Materials and Methods are provided in Appendix. **S1**  Table S1. TaqMan gene expression assays used for quantitative RT‐PCR analysis  Click here for additional data file
Genes (17): CDK1, FGF2, HPRT1, CDC25C, FGF1, CCNA2, TK1, CDC25B, PGK1, ACTB, CCNB2, AURKB, MTOR, TOP2A, MKI67, CENPF, PDGFB
